Paper: PMC5001491
Gene lists read by software from the paper's tables and supplementary files (Rummagene). Names were converted to human gene symbols, whatever the organism studied; row order is not kept.

Column: v1.xml-Table_1-Genes
Genes (16): ADA, AK2, AP3B1, BTK, CD40LG, ELANE, G6PC3, GFI1, HAX1, IRAK4, LYST, PNP, RAB27A, SMARCAL1, VPS13B, WAS
